Gene lists read by software from the paper's tables and supplementary files (Rummagene). Names were converted to human gene symbols, whatever the organism studied; row order is not kept.

Genes (5): KRT5, KRT4, KRT3, PSMD1, KRT1
Column: v1.xml-Table_2-Symbol

Paper: PMC13709139
